Paper: PMC10239868
Gene lists read by software from the paper's tables and supplementary files (Rummagene). Names were converted to human gene symbols, whatever the organism studied; row order is not kept.

Column: fphar-14-1192495.nxml--m6A_Regulators; fphar-14-1192495.pdf-11-m6A_Regulators
Caption: tumours. The role of m6A modification in urologic tumours drug resistance are summarized in **Table 4**  The role of m6A modification in urologic tumours drug resistanceMETTL3YTHDC1IGF2BP2WTAPVIRMAALKBH5METTL14
Genes (7): ALKBH5, METTL14, METTL3, YTHDC1, IGF2BP2, VIRMA, WTAP

Column: fphar-14-1192495.pdf-2-m6A_Regulators
Genes (10): WTAP, YTHDC2, METTL3, IGF2BP2, IGF2BP1, YTHDF2, YTHDF1, METTL14, FTO, IGF2BP3

Column: fphar-14-1192495.pdf-6-m6A_Regulators
Genes (8): WTAP, YTHDF2, FTO, METTL14, YTHDF1, METTL3, IGF2BP3, IGF2BP1

Column: fphar-14-1192495.pdf-7-m6A
Genes (10): METTL14, WTAP, IGF2BP2, ALKBH5, IGF2BP3, FTO, YTHDF1, YTHDF2, YTHDC1, METTL3
